Gene lists read by software from the paper's tables and supplementary files (Rummagene). Names were converted to human gene symbols, whatever the organism studied; row order is not kept.

Genes (51): ARID2, CACNA2D3, WNT4, SEMA5A, ORC2, KYNU, COL14A1, ATF7IP, ALDH3B1, RUNX1, ARHGEF3, ASRGL1, SNW1, PIDD1, TENT5A, TCEAL9, ALDH4A1, SCGB2A2, DAXX, ID3, TSEN2, MYC, CCR6, AHI1, CENPU, CDKN2A, AMOTL1, ETF1, DACH1, RGPD5, TSC22D3, NXF3, JDP2, CSGALNACT2, VEGFA, ANKRD11, SLC29A2, TAF1D, DHRS9, MITF, RECQL, PSMA7, MTAP, SOX12, ARHGAP4, CSNK1E, NCK2, MGST1, APOM, TRRAP, PPM1D
Column: supp_jem.20130736_JEM_20130736_TableS2.xlsx-sig6nolsc_txt-Unnamed_47
Caption: Supplemental Material

Genes (47): WNT5A, ARID5B, TGFBI, NOL8, PRKAR2B, NFE2L1, GBP2, SCML1, SRC, DDIT3, BST2, CDKN2B, CLNS1A, MMP3, SMCO4, PTEN, ARHGAP9, MAP2K4, MME, EWSR1, BCL6, ZBTB8A, DMXL2, CYP1B1, ARL4A, CTSW, PLIN4, ERO1A, RPS6KA5, COX7B, AMPD2, AURKB, ACVRL1, DUSP2, TBXA2R, ANKRD2, MTAP, MYO1E, WDHD1, ALDH6A1, CIBAR1, CD83, MCM10, ARHGAP22, ATF3, ERLIN1, STOM
Column: supp_jem.20130736_JEM_20130736_TableS2.xlsx-sig6nolsc_txt-Unnamed_48
Caption: Supplemental Material

Genes (51): DUSP1, SCARA3, FZD1, METTL3, NCF1, LPCAT4, MMP7, NR4A1, NAP1L3, LAPTM4A, SLC7A2, ZBTB5, RCHY1, GBP1, ARHGEF18, NOD2, HMGN3, CPA2, FCHO2, TYROBP, ARPC2, ALDH7A1, ALDOA, MAP2K7, DDX10, ARIH2, FOSL2, SMURF1, ARHGAP24, NRTN, MTAP, ATG5, GPR18, B4GALT1, FAM120A, BYSL, CDKN2C, COL8A2, EZH1, EGR1, ZNF703, CCNE1, EXOSC2, MMP2, NOMO1, CYP1B1, AJAP1, RPL36AL, AMPD3, WNT5B, ANKRD24
Column: supp_jem.20130736_JEM_20130736_TableS2.xlsx-sig6nolsc_txt-Unnamed_49
Caption: Supplemental Material

Genes (44): FGFBP1, ASH1L, S100P, KIF21A, TNFAIP2, ASB13, DUSP10, RRM2, ARHGAP30, ENSA, PCDH7, COP1, ANGPTL4, NFE2, DENND2B, ANTXR2, IER3, CDKN2D, YBX3, ERAP1, ALG12, BMP8A, SCARA5, MAP4, SKA2, ANKRD40, FZD1, ARHGEF3, MYL9, SYNE2, WNT6, FAM50A, BZW1, NET1, ALDH8A1, MMP7, MYCBP, FTH1, SOX4, GNG12, ABLIM1, BAIAP2, ZNF84, ATP1B1
Column: supp_jem.20130736_JEM_20130736_TableS2.xlsx-sig6nolsc_txt-Unnamed_50
Caption: Supplemental Material

Genes (46): C11orf24, CAMK1D, NKD2, CSE1L, TAOK3, AKAP7, MYCBP2, HNRNPUL2, ASAH1, MAPK8IP2, MSX2, ASPSCR1, GMFB, IRF8, RPRM, RRAS, DHX40, RHD, THBS4, GADD45A, SSTR2, EEF1A2, DUSP14, BARD1, ARHGDIG, ST3GAL6, BANK1, ALDOC, SLC2A3, ALOXE3, CSRP2, MTMR11, FBN2, ARRB2, ATP5PB, DHX36, ACAA2, SECISBP2, ANKRD11, PTPRC, CHEK1, KANK3, HMMR, WNT7A, FCHO2, UPF3B
Column: supp_jem.20130736_JEM_20130736_TableS2.xlsx-sig6nolsc_txt-Unnamed_51
Caption: Supplemental Material

Genes (49): HSP90AB1, NUDT4, ARID2, BBS2, HACD4, RRM2, DUSP16, HACD1, NASP, ANKRD6, GNPTAB, SLC24A3, GALNT7, ANTXR2, WNT7B, AKR1B1, FAM120A, H2BC21, IFITM1, ETV5, AMOTL2, P2RY13, SLC7A5, THBS2, NUFIP1, PKIA, CSK, MYCN, LMO4, TMEFF2, CD3E, LYN, TCF7, ATP5MF, CCP110, ALG3, MDM2, LATS2, SIRPA, ASS1, ATF3, CHEK2, GIMAP6, CSRNP2, GNG12, ACSS1, GNAI2, FH, ASPA
Column: supp_jem.20130736_JEM_20130736_TableS2.xlsx-sig6nolsc_txt-Unnamed_52
Caption: Supplemental Material

Genes (52): ATF7IP, ATP6AP1, AKR1C1, PRKAG2, MUC6, DUSP2, CUTA, ADK, F12, PBX3, SECISBP2, GATA3, SLC7A5, CSNK1D, EHMT1, MTBP, PLAUR, ANKRD9, ANGPTL4, CASP1, KDM3A, OSM, AMN, ATOX1, GNPTAB, DCN, TCF7L2, PARP1, SLC26A2, PRMT2, FERRY3, GMFB, ATAD3B, NEUROG1, CREBBP, NUDT4, RRM2B, DAPK1, WNT8A, LY86, DIO2, GABBR2, GIMAP4, ARID5B, CTTN, ANXA1, FKBP1A, ANTXR2, ADAM8, OXSR1, FEN1, MEPCE
Column: supp_jem.20130736_JEM_20130736_TableS2.xlsx-sig6nolsc_txt-Unnamed_53
Caption: Supplemental Material

Genes (44): NLK, CEP55, PPP2R1B, WNT8B, SHISA5, SOX12, AOAH, PCDH7, ATP1B3, DUSP3, ATP2B4, FKBP5, PRICKLE1, GATM, TNF, STIL, AMHR2, IL18R1, ANGPTL2, EFNB1, ARL6IP4, ATF7IP2, ANXA2, SLC29A1, AASS, GNPTAB, AKR1E2, POMP, BCLAF1, ATP6AP2, GRAMD2B, BAMBI, MYC, CXCL9, GPAM, ATP11B, TGFB2, RFLNB, ZNF532, HYCC1, FEN1, ANXA11, CUL1, IL1R1
Column: supp_jem.20130736_JEM_20130736_TableS2.xlsx-sig6nolsc_txt-Unnamed_54
Caption: Supplemental Material

Genes (47): RUBCNL, NOS2, WNT9A, MST1R, TNFAIP2, NDRG1, QRFPR, GALNT12, GPSM2, INHBA, CALHM6, SYNRG, ARMC9, AFG3L2, SMPDL3A, ATIC, PTGS1, TMEM45A, BIRC2, DBF4, SERPINB5, CYFIP2, ATP6V0B, HABP4, HIPK2, FLNA, ANXA5, ANGPTL4, PCLAF, ATP2A3, TGFB3, IL12RB2, ATP2B4, ABCA1, MYB, ZNF331, GZMB, PDE6A, BNIP3L, P4HA2, AKR7A2, NFAT5, INPP1, YBX1, SPIRE2, DSTN, DUSP4
Column: supp_jem.20130736_JEM_20130736_TableS2.xlsx-sig6nolsc_txt-Unnamed_55
Caption: Supplemental Material

Genes (46): GPSM2, ABI2, FAM3C, NCLN, WFDC2, SH3BP4, ARPC4, DUSP14, AKT1, CYP2A7, IL18, ATXN7, AP1B1, ADGRB2, DUSP5, HLA-B, FN1, SRPX2, NDRG2, ANGPTL6, BMP6, PSMB8, WNT9B, PPIP5K2, BIRC5, E2F1, SERPINE1, KHK, AP3S2, MMP14, SPTSSA, MPO, ATP6V0C, NRCAM, PALLD, AP1G1, PTGS2, CSTF3, RAB31, HNF4A, ATP5MC1, ABCC1, ARMCX1, THBS1, NGFR, PNN
Column: supp_jem.20130736_JEM_20130736_TableS2.xlsx-sig6nolsc_txt-Unnamed_56
Caption: Supplemental Material

Genes (49): SPINK2, DSTN, UNKL, CCL4, ZFHX3, PPIF, SESN1, HACD3, IKZF2, MMP19, FOXM1, PBX3, GABBR1, ABCG1, OVOL1, API5, SH3BGR, LCP1, DMAC2L, IQGAP2, LNPEP, ALDH18A1, AZIN1, VNN2, ANKMY2, NOLC1, TCF3, ARSD, HCFC2, SLC16A3, NDRG3, ATP10D, INHBE, HLA-C, E2F2, CCDC22, FANCE, ZIC2, TIMP3, DUSP6, APBA3, CD55, APP, BIVM, PCK2, UGGT2, HIPK2, ATP6V1A, AP1S2
Column: supp_jem.20130736_JEM_20130736_TableS2.xlsx-sig6nolsc_txt-Unnamed_57
Caption: Supplemental Material

Genes (44): LTA4H, APOB, E2F3, FST, ATP6V0B, ZCCHC2, ORC5, PITX2, CARMIL1, APC2, MARCHF7, HMMR, TGM1, HLA-E, DUSP7, SESN2, PIK3C2A, FOXO1, NDRG4, B2M, DHFR, CCNE2, SCAMP5, PPP2R1B, AP2A2, FCN1, PRTN3, LSP1, RAMP3, WDFY3, IRS1, KANK2, ALDH5A1, ARVCF, FEN1, CXCL8, CDHR1, CENPA, NPR2, ATP6V1F, ANO1, TLR2, VPS9D1, BMP2
Column: supp_jem.20130736_JEM_20130736_TableS2.xlsx-sig6nolsc_txt-Unnamed_58
Caption: Supplemental Material

Genes (47): SGMS1, NFKB1, PCGF3, SEPHS2, BTG1, IL1B, B3GNT3, AP3D1, GIMAP7, DUSP8, IFT81, VEZT, BMI1, MYDGF, PLAUR, FAM168A, B4GALNT1, ATP6V0E1, TNNI1, ABHD4, HLA-F, IRS1, IFIT3, CXCL8, APOBR, ATP6V1G1, RRM2, PCSK6, SESN3, ALMS1, MYC, ATXN1L, FEZ1, PSMB9, SCNM1, FXR1, ANXA1, INHBB, RBBP4, TBX21, SLC6A15, ABCC1, LSP1, E2F4, DNTT, APP, ASB10
Column: supp_jem.20130736_JEM_20130736_TableS2.xlsx-sig6nolsc_txt-Unnamed_59
Caption: Supplemental Material

Genes (44): ATP9A, AREG, IPO5, ABHD6, FGFRL1, G3BP1, FOXQ1, ZBP1, ATP6V0E2, ALPG, NUMB, E2F5, HLA-G, AP4M1, SFN, B4GALT4, PDGFC, PCSK6, TMEM156, SMTN, PSME4, DPYD, ANXA5, PTGS1, PMEPA1, ASPSCR1, CD247, RHOA, BACE1, TOX, MMAB, STAT4, ALAD, DUSP9, ZFHX3, LTBP3, CD1D, LAPTM4A, APOBEC3G, SPRR1B, BRCA1, C1GALT1, HK2, TFRC
Column: supp_jem.20130736_JEM_20130736_TableS2.xlsx-sig6nolsc_txt-Unnamed_60
Caption: Supplemental Material

Genes (49): NR1H3, LZIC, BARHL1, PTGS2, RSAD2, TP53AIP1, AP1M2, ST6GALNAC6, BRD8, GAS2L1, POLE2, TENM1, FAM117B, IQGAP2, DYNC1H1, TNFRSF21, SDF2L1, ABHD8, ATP5IF1, EHD2, ATAD3C, PCCA, RHOB, GALNT3, ECSIT, PDLIM5, LRIF1, INHBB, BCL6, ATR, DUSP2, AMD1, TNF, TPRKB, LCORL, IFITM3, CDRT4, EP300, APOC2, ALG3, SIAH1, APEX2, ARF1, PPARD, ABCB10, ADGRB2, FPR1, CADPS2, FKBP3
Column: supp_jem.20130736_JEM_20130736_TableS2.xlsx-sig6nolsc_txt-Unnamed_61
Caption: Supplemental Material

Genes (45): UPP1, BCKDHB, ABLIM1, ICA1L, DLG5, EEF1A1, ITGA4, GLRB, LAMC2, PPP1R15A, AP3S2, EGF, PTPN13, MRPL17, C3AR1, BMP7, IFNAR2, BRIP1, ARF4, TSPAN6, STC1, CD93, APLP2, FAH, APOC3, ZBTB38, FKBP9, ESPL1, NRDC, PTGS2, PLS3, PFKP, PRPF19, DESI2, AUP1, KAT2B, GCLM, ZWINT, GSTM1, SOCS2, NYNRIN, STEAP3, ATG4D, BACE2, AIF1
Column: supp_jem.20130736_JEM_20130736_TableS2.xlsx-sig6nolsc_txt-Unnamed_62
Caption: Supplemental Material

Genes (42): FZR1, PMAIP1, FEZ1, GCN1, APOC4, PARD3B, ATN1, NCAPH, ARFGAP1, WLS, HTRA1, SERF2, BBX, MAPK6, RET, FAM171B, ACADM, PRTN3, SAC3D1, THBS1, APOBEC3B, NFKB2, B3GALT6, TSPAN6, PLXNA2, MAPKAP1, AMOTL1, EEF1G, MUL1, FN1, BMPR1B, TBXAS1, AP4M1, S100P, IRF1, BHLHE41, BACH2, UGT2B28, EGFR, APEX1, NELL2, ARHGEF9
Column: supp_jem.20130736_JEM_20130736_TableS2.xlsx-sig6nolsc_txt-Unnamed_63
Caption: Supplemental Material

Genes (44): TBXAS1, NCF1, ACOX1, SMAD3, GATA6, MTMR11, ANGPTL6, PML, EIF2S1, ELK1, ITGA3, APOL1, BTBD3, CD36, ATP1A4, REV3L, APOD, PTCH1, DUSP16, BCS1L, ZNHIT6, GPX7, GLG1, BLNK, TFRC, LRRC8B, ASB9, KIF11, CASP3, UBE2W, TNFRSF10B, ARFGAP3, RHOU, PRRX2, GADD45A, APH1B, B3GAT3, BCAS2, SLC2A1, MFAP2, CHST1, VCAM1, DPYSL3, BEX1
Column: supp_jem.20130736_JEM_20130736_TableS2.xlsx-sig6nolsc_txt-Unnamed_64
Caption: Supplemental Material

Genes (45): SNX5, PSAT1, TGFBR1, EPHA2, TP53, SMAD7, BTNL9, POLE2, DENND2D, TSPAN13, RUNX2, C1S, ARG2, BASP1, APLP1, JUNB, BOD1L1, BCL2L14, CTSH, RGS2, EIF4G1, ELK4, REC8, MAPK6, KIF11, GADD45B, UTRN, ABCC3, KIF18A, ANKH, BPGM, PMP22, QPCT, ATP2B2, AQP3, FCER1G, AFP, PDGFD, ADAMTS10, APOL2, GOT2, FUT1, B4GALT2, VDR, ASS1
Column: supp_jem.20130736_JEM_20130736_TableS2.xlsx-sig6nolsc_txt-Unnamed_65
Caption: Supplemental Material

Genes (45): RBCK1, RCN1, HGF, SBSPON, EIF5A, BID, ARHGAP8, APOL4, APLP2, SELENOM, RGS2, MNS1, RORA, LGALS1, TP53I3, NECTIN3, LCORL, SFRP2, CREBBP, DTL, ATP2B3, ARF3, ST8SIA4, ABCA1, MECOM, BUB1, PPIA, HDAC6, ARHGAP25, TREM1, GINS2, GPLD1, SPTAN1, IL15, ZDHHC14, B4GALT3, HLA-DOB, ADCY9, SLC46A3, GADD45G, ATAD3A, BPHL, RING1, REEP5, ANKMY1
Column: supp_jem.20130736_JEM_20130736_TableS2.xlsx-sig6nolsc_txt-Unnamed_66
Caption: Supplemental Material

Genes (45): EPHB4, BUB1B, GSK3B, HOMER3, PKM, DRC8, B4GALT7, TP73, SNAI1, BRF1, MYBBP1A, JUNB, RSAD2, APOL6, BNIP3, ARHGDIA, GPS2, WNT5A, RPE, CHD9, FAS, SKP2, ATP6V0E1, ADNP, ARHGEF11, PRKCA, RAPGEF3, ARF5, SIRAL2, MTMR9, FCGR2B, EBI3, TGOLN2, TLR2, SP1, MEIS1, USP6NL, APOBEC3B, SAA1, TIMELESS, ANKRD10, LGALS3BP, ATP5F1A, PA2G4, EGR3
Column: supp_jem.20130736_JEM_20130736_TableS2.xlsx-sig6nolsc_txt-Unnamed_67
Caption: Supplemental Material

Genes (46): HDAC1, TMEM176B, FASLG, CHEK1, IRAG2, SCEL, EPS15, APBA2, SCO2, KIAA0930, CHRD, RRAS, BNIP3L, HOPX, GINS1, BUB3, RAD54B, SOX2, AVPR2, APOL2, ARHGAP1, TLE5, PRKCB, NSMCE1, APOM, SERPING1, MED31, BCAR1, BST2, SEMA3C, LTBP3, ARHGEF2, NPEPPS, DST, ATIC, MID1, THBD, GAL3ST4, BCAT1, SERP1, TSC2, CR2, LIPA, GSPT1, ATP5MC1, ANKRD13C
Column: supp_jem.20130736_JEM_20130736_TableS2.xlsx-sig6nolsc_txt-Unnamed_68
Caption: Supplemental Material

Genes (44): UHMK1, SNX16, APRT, GSR, SREK1, ARHGDIB, SRSF6, AXIN2, HDAC2, SOWAHC, ITSN1, BTN3A3, SCHIP1, CCR1, PCP4L1, IFI30, SMARCA2, FGFR2, ORC6, SERPINA1, SERPINH1, TRMT112, ZMAT3, BCCIP, TRANK1, DDX18, ERCC1, BPGM, SMURF2, NUCB2, AFF4, BHLHE40, SOX9, LMNA, SLC16A1, MAN2A2, FGF1, SLF2, ATP5IF1, LRRC8B, APOM, ANKRD16, ARHGEF4, PRKCG
Column: supp_jem.20130736_JEM_20130736_TableS2.xlsx-sig6nolsc_txt-Unnamed_69
Caption: Supplemental Material

Genes (43): MAFF, ZWINT, APRT, TRRAP, FZD5, ETF1, BZW2, OCRL, CBS, CDH2, GSS, USP18, AFP, TGM2, GMNN, SP5, PRKCQ, PER1, SERPINA3, FNIP2, BCL11A, ICOSLG, ARF1, BPNT1, TLR5, PI3, SLIT2, TXNIP, MAPK6, GNAL, ZFYVE9, GPR65, FGF10, SNX9, LPCAT4, ARL5B, HOXA9, PCP4L1, PGD, SKA3, SLC12A2, ARHGEF16, TUBA1A
Column: supp_jem.20130736_JEM_20130736_TableS2.xlsx-sig6nolsc_txt-Unnamed_70
Caption: Supplemental Material

Genes (40): SERPINA5, STRA6, CYTH2, MTHFD2, ARL6IP1, ETFA, FGF11, EEF1AKMT1, TASP1, MCM4, CYFIP1, APOL3, FANCI, AFTPH, MAPK6, CACUL1, BRD3, GIMAP6, FGF9, PTGDR, PDCD6IP, B3GNT8, AQP3, CFP, GTF3C2, ANKRD23, SLC12A4, MIS18BP1, PRKDC, ARFRP1, BIRC3, IER2, HBEGF, LAPTM4B, ARL4C, CDC123, TGFB3, VEGFA, C5, BCS1L
Column: supp_jem.20130736_JEM_20130736_TableS2.xlsx-sig6nolsc_txt-Unnamed_71
Caption: Supplemental Material

Genes (42): RNASE6, UBR7, NUP155, FAM114A2, CAPZA1, THBS1, IGFBP2, CALCRL, PIK3CD, BMAL1, GYPB, FGL2, RASA1, MVP, PPP2R2B, EXOSC7, TRMT112, CEBPB, KANK2, SMG1, SAMD4A, BDP1, ITSN1, BAG2, CD53, WSB1, HBS1L, SMTN, TBXT, BMAL2, BSDC1, ARCN1, SLC20A1, RABEP1, B3GAT3, MBOAT2, HSD17B10, FGF12, ARHGAP23, DLC1, BSCL2, SFN
Column: supp_jem.20130736_JEM_20130736_TableS2.xlsx-sig6nolsc_txt-Unnamed_72
Caption: Supplemental Material

Genes (41): F5, B4GALT1, BEX2, CRIM1, TMEM97, POLQ, COPZ1, C5AR1, ARHGAP30, ARPC1B, ARF3, SORL1, CD72, ZNF652, ITGB3BP, G3BP2, KATNBL1, SPRR1A, NT5E, AGFG2, MNS1, NPAS2, GON7, CHST7, ANKRD30B, SMYD5, TCF4, LST1, BSG, YWHAG, ROCK1, HARS1, MSI2, TJP1, SQOR, MKNK1, FGF13, BMAL2, SLC1A5, RB1, RALBP1
Column: supp_jem.20130736_JEM_20130736_TableS2.xlsx-sig6nolsc_txt-Unnamed_73
Caption: Supplemental Material

Genes (43): MEGF9, MAD1L1, FBL, SORL1, KBTBD11, BTD, ARF4, RELA, ARHGAP9, ARPC1A, ARG2, TCF7, TCIM, SORBS1, SLC26A2, ABCC3, TLL1, H3C3, SOD1, FGF14, MPHOSPH9, TSPO, NPEPPS, SRPK2, ARPC4, BGN, C1GALT1, HCCS, ZFP36L2, SASH1, RPS6KB2, FCGR2C, TEDC1, KREMEN1, CRHBP, TNFRSF18, NQO1, RICTOR, HELLS, ABCA1, B4GALT7, SLF1, SCN8A
Column: supp_jem.20130736_JEM_20130736_TableS2.xlsx-sig6nolsc_txt-Unnamed_74
Caption: Supplemental Material

Genes (42): ACOX1, SMAD1, TNFAIP6, FGF16, MYH4, RPRM, KNDC1, ARHGDIG, BTG2, MYL4, ARPC1B, TNFRSF19, KNSTRN, CHD7, RWDD4, PKIB, SLC6A2, WLS, CEBPD, ARF5, MAD2L1, BID, NUP42, PLGRKT, HEXB, DUSP4, STC2, BAIAP2L2, FGFR1, HOXA5, CEBPB, RBPMS, THOC2, RRM2, IFITM1, ARPC5, ALDH1B1, FZD6, SMAD6, TNFRSF1B, SOWAHA, AIP
Column: supp_jem.20130736_JEM_20130736_TableS2.xlsx-sig6nolsc_txt-Unnamed_75
Caption: Supplemental Material

Genes (43): BTG3, FGFR2, ABITRAM, DUSP4, HDGFL3, CAPRIN2, PDIA5, UTP20, HMGCR, IL15, OPTN, NCAPG2, BMPR2, NUCB2, FGF17, SCFD1, NPEPPS, RAB29, ARFGAP1, C3AR1, THOC2, AIPL1, ARPC5L, ARHGEF15, KREMEN1, PTRH2, CRTAM, ARRB1, TARS1, ADGRL4, ANKRD9, B3GNT2, KATNBL1, TOX2, TNFRSF11B, TACSTD2, SPAG11B, BAMBI, AKT1, TWIST1, MAD2L2, RPL13A, TLR1
Column: supp_jem.20130736_JEM_20130736_TableS2.xlsx-sig6nolsc_txt-Unnamed_76
Caption: Supplemental Material

Genes (39): TFAP2A, RBL1, BZW1, LRIF1, VEGFA, ANP32A, ARG2, MCM2, PAFAH1B1, TRIB2, CEBPA, ARID5A, CADPS2, H3C3, SCLT1, MRPL33, AK1, RCN3, SLC19A1, TSPAN8, DBNDD2, SRRT, RIPPLY3, ARSB, EIF2AK3, RRP9, HMGN5, RRM2B, FGF18, PTGS1, KRT86, BRCC3, BASP1, CUL5, FKBP1A, HNRNPA0, CD44, RNF8, TNFAIP3
Column: supp_jem.20130736_JEM_20130736_TableS2.xlsx-sig6nolsc_txt-Unnamed_77
Caption: Supplemental Material

Genes (42): ZBTB16, AKAP8, FKBP4, TGM3, SGK3, PRRG4, CACNA2D2, TSLP, GRIA3, HRAS, LSP1, FGF19, ARHGAP1, BMAL1, ANAPC16, LAMB3, RNF187, CAPN2, ZNF468, PDE4A, CENPL, S100PBP, FZD5, ARTN, NUCB2, SERPINB5, BMP8B, ARSD, TSC1, MCM3, PARD3, ABHD16A, VEGFC, RBPMS, TOB2, KCNN4, NRIP1, TOP1, ANP32B, TMA7, ARL4C, BTN3A2
Column: supp_jem.20130736_JEM_20130736_TableS2.xlsx-sig6nolsc_txt-Unnamed_78
Caption: Supplemental Material

Genes (40): APCDD1, PARP12, BCL2A1, LFNG, SMAD5, TTPAL, FOSL1, FNTA, OCRL, ASB6, PHB2, TIPARP, RPF2, SFN, SLC19A2, CASP1, LTBP3, AHI1, TOP1, ENTREP3, UGT8, CAMK1, ARL4D, NFAT5, ARHGEF1, ANP32E, CCN4, REEP3, HBS1L, CD79A, AIMP2, TRD, NCAM1, ARVCF, MCM4, BAZ1B, HSPA4, FGF2, CASP4, ILRUN
Column: supp_jem.20130736_JEM_20130736_TableS2.xlsx-sig6nolsc_txt-Unnamed_79
Caption: Supplemental Material

Genes (41): ANXA4, RUNX1, TNFSF4, TNFAIP3, ASIC1, POMP, CAMK1D, MCM5, PDCD6IP, PDE9A, RACGAP1, TRIM14, ARL6IP4, FCGRT, MANF, BRIX1, TSC22D1, BBC3, SLC25A24, SIRT1, CSF1R, BYSL, DDAH1, HSPA5, ARHGEF11, CASP7, CKM, INTS7, PXDC1, GAS1, RSRP1, ATMIN, FOXK2, CYP1B1, ZFAND4, CCN5, SMAD4, PHF6, CLMP, FGF20, PCNA
Column: supp_jem.20130736_JEM_20130736_TableS2.xlsx-sig6nolsc_txt-Unnamed_80
Caption: Supplemental Material

Genes (42): AP1S2, UGCG, TMEM243, PIGK, AKT3, FCER1G, SLC2A3, TRMT1, ARHGEF16, FARSA, PAIP1, ADAM9, CXCL1, RGP1, BYSL, ACVR1B, MANSC1, PDGFA, BZW2, ADCY3, HSPA9, NCOR2, MCM6, SLC40A1, CAMK2B, BCAP29, TFEC, TMEM176A, GINS2, FGF21, TP53, SP1, B3GNT8, ASB1, UTP6, INTS7, ASF1B, ARMC9, FPR1, YTHDC1, HOXA9, CASP8
Column: supp_jem.20130736_JEM_20130736_TableS2.xlsx-sig6nolsc_txt-Unnamed_81
Caption: Supplemental Material

Genes (39): SFXN1, SNX16, TP63, FKBP1A, SYCP1, PIP4K2C, SERPINB2, HSPH1, STAT5A, TCIM, BZW2, AP3M2, ENTREP1, IFITM1, VILL, ASL, CCSAP, PLS3, GABRR2, PSIP1, ALCAM, PRRC2B, CBR3, ARPC4, BCAS1, MCM7, FGF22, PLA2G4A, ZNF236, ITGAL, ARL4A, C1D, DPY19L4, ASNS, ANXA2, ACVR1, CAPG, BMAL1, C1QBP
Column: supp_jem.20130736_JEM_20130736_TableS2.xlsx-sig6nolsc_txt-Unnamed_82
Caption: Supplemental Material

Genes (36): CAB39, GZMH, AKIRIN1, TEX2, GAL, ARVCF, TRIO, CAPNS1, CYTH1, LST1, ATAD3B, TASOR2, CCL2, ARNT, TGFBR1, KCNK1, N4BP3, SNX16, OSBPL1A, PPM1H, MDFIC, ALDH7A1, SCN2B, MDM2, PSAT1, PLD1, APAF1, BCAS4, OSER1, TBP, CYP1B1, PLS1, ASPH, MRPL58, FGF23, PFKM
Column: supp_jem.20130736_JEM_20130736_TableS2.xlsx-sig6nolsc_txt-Unnamed_83
Caption: Supplemental Material

Genes (38): ATAD3A, CCL22, PLSCR1, CABYR, CYBB, CLEC2D, CCNG2, GAPDH, TCTN3, MELK, RBM38, CALCRL, ASB1, THAP1, CAST, PROS1, FGF3, APBA2, SACK1D, IDI1, TEAD1, NR2F1, GRN, BMAL1, BCL2L11, TNNT1, RASL11B, ALDOC, ADSS1, PRKD2, AQP11, CAD, MAGEA1, SNAP47, TRIP12, MYC, ATF3, KCNK1
Column: supp_jem.20130736_JEM_20130736_TableS2.xlsx-sig6nolsc_txt-Unnamed_84
Caption: Supplemental Material

Genes (35): FGF4, BHLHE22, ASIP, ALPK3, RAD54B, CBX8, THBS1, NSG1, DNAJC6, IGFBP2, ATF4, SLC19A1, FAM110A, PPME1, ORC1, LMO2, ATG16L1, NIBAN1, APOBEC3A, HOXA5, ARPC1B, TMED10, COX6B2, ANKRD27, CASP3, LILRB1, ZNF544, CDC123, TNRC6A, CD58, USP22, GCA, MARCKS, NECAB3, CACNB3
Column: supp_jem.20130736_JEM_20130736_TableS2.xlsx-sig6nolsc_txt-Unnamed_85
Caption: Supplemental Material

Genes (33): FGF5, PLAU, CDKN2A, ORC2, NEK1, CCND2, CISD1, CRYZ, PCED1A, STX1A, MEI1, ABCA1, DSPP, TMEM183A, THRA, ANKRD10, NUP42, ATAD3C, KIF11, ZNF398, APCDD1, SP110, ATF6, BHMT2, SRRT, GART, CD59, CAPN1, CD24, PPP2R5B, ATN1, CD14, INPP4B
Column: supp_jem.20130736_JEM_20130736_TableS2.xlsx-sig6nolsc_txt-Unnamed_86
Caption: Supplemental Material

Genes (34): FGF6, ATG7, KNTC1, GLI3, MMP9, IRAK1, TNF, NGDN, CAPN2, CRY1, PNMA1, ANKRD13A, ZFHX3, CD63, APLP1, ATP11A, GTF2F2, FCGR2A, ARSB, GLMP, GLUL, PTGS2, RHOB, PRKCA, BIN1, PTPN11, CDK2, CCT3, CYTIP, SOCS3, CD33, UBR4, GMCL1, ORC3
Column: supp_jem.20130736_JEM_20130736_TableS2.xlsx-sig6nolsc_txt-Unnamed_87
Caption: Supplemental Material

Genes (35): UBE2B, RAB6B, ABCG2, MRPL17, RSRC1, ANXA4, BLK, SUCO, FAN1, CDCP1, WDR89, CDC14B, TNFAIP1, CENPM, PPIP5K2, BPHL, MGST2, TRAPPC2, ATIC, ITGB3BP, NAV3, GIMAP7, NLRP1, CD37, CSF3R, ITGB1, ORC4, ATE1, ATP1B1, CCT8, ARSD, GLIPR1, CAPN6, FGF7, PRKCH
Column: supp_jem.20130736_JEM_20130736_TableS2.xlsx-sig6nolsc_txt-Unnamed_88
Caption: Supplemental Material

Genes (36): SETD3, CDH3, ITGB5, GALC, ORC5, CTSS, CD44, CBX1, RAD51AP1, NLRP1, MSI2, AP2A2, ATP11A, SERPINB5, BMP4, APOL6, FGF8, CD163, REEP1, ADGRG1, FCGR2C, ENDOG, ERGIC3, APBB1, ASB9, GLO1, CASP8, ATF5, AKR1C1, ENTPD5, RSRC1, ADA2, PRSS22, ATP2A2, TNFRSF10B, PHTF2
Column: supp_jem.20130736_JEM_20130736_TableS2.xlsx-sig6nolsc_txt-Unnamed_89
Caption: Supplemental Material

Genes (36): PDS5B, SAMD9L, RPL13, ORC6, FANCF, FBN2, ALDOC, ARL4C, SLIRP, MTA3, ATP13A2, MX2, FASLG, PTK2B, MYCL, TGM2, CAST, ASF1B, CHCHD10, CD80, CDR2, ANLN, DEPTOR, CDS2, BRSK1, ATOH8, ARHGAP25, ITPR3, KHDRBS3, CFLAR, FGF9, C4A, ATP2A3, AP4B1, SLC22A4, GLP1R
Column: supp_jem.20130736_JEM_20130736_TableS2.xlsx-sig6nolsc_txt-Unnamed_90
Caption: Supplemental Material

Genes (34): PXMP2, BEX4, SGK3, GLUL, ASIP, PCNA, ABHD11, THBD, CDKN1C, CFDP1, POMT1, DUSP5, ATP1A3, JAK1, NCF1, CDV3, IGSF6, FGFR1, CBR3, CEACAM1, SLC16A10, GTF3C3, C6, LTBP3, NOLC1, NACC1, SHROOM1, TP53, CCNO, APBB1, ILRUN, ATP2B4, FGFBP1, ATP1B3
Column: supp_jem.20130736_JEM_20130736_TableS2.xlsx-sig6nolsc_txt-Unnamed_91
Caption: Supplemental Material

Genes (32): CEBPG, PYGL, ATP2B2, CIZ1, MCM2, SLC27A6, SLC40A1, P2RY14, PKMYT1, APBB2, WARS1, BLTP2, LYST, LANCL1, ATP6V0A1, TMEM242, CDKN2D, ASL, BTN3A2, TRMT61A, ATP2B1, FGFR2, CCDC90B, HSD17B1, TGFA, CENPQ, NCF2, GNLY, CCND3, AQP2, RCC1, AHNAK
Column: supp_jem.20130736_JEM_20130736_TableS2.xlsx-sig6nolsc_txt-Unnamed_92
Caption: Supplemental Material

Genes (38): CORO2A, CHCHD3, ASPH, ZNF835, DLGAP5, STARD6, GNPDA1, PLK1, EMC7, FGFR3, AKIRIN2, FRA10AC1, QNG1, KIAA0232, ARFGAP3, ATP2B4, FSTL1, PARP1, ADAP2, WIZ, ATP6V0C, MPPED2, RHOBTB3, CCR1, RBMS1, CCR2, ANGPTL4, ATP2B3, SLC31A2, APOBR, SLC46A3, NFATC1, ATP5MF, TRIP11, SLC5A6, LRIG1, TP53BP2, TGFA
Column: supp_jem.20130736_JEM_20130736_TableS2.xlsx-sig6nolsc_txt-Unnamed_93
Caption: Supplemental Material

Genes (36): ASTN1, BAALC, SERPINB1, PEA15, ITGA2, VLDLR, GOT2, ATP6AP2, NRTN, GYPA, LILRB2, KLC1, ARFRP1, VSIR, LTB, VTA1, RELB, TAF9B, COL4A2, ATP6V0E2, ATP4A, ME2, PRKDC, TTC3, C9orf72, FGFR4, CHEK1, TMEM186, TP73, ARAP2, TMEM121B, FAM234B, CD44, SH3YL1, C1GALT1C1, CCNE2
Column: supp_jem.20130736_JEM_20130736_TableS2.xlsx-sig6nolsc_txt-Unnamed_94
Caption: Supplemental Material

Genes (36): CFLAR, CITED4, CMTM6, ASXL1, ARHGAP11A, FKBP5, UTP6, KPNA1, PSTPIP1, FLNA, CD59, CCNF, RHOG, ABHD6, GPM6B, ARHGAP23, RBM25, FGFRL1, ATP6V1B1, OTULINL, TPRN, CASP1, TAOK3, IL1B, EMSY, TP63, ATP5MC3, OPLAH, PTTG1, GPI, OSGIN2, GNAO1, ATP6V0A1, TMEM97, RRAGD, CYCS
Column: supp_jem.20130736_JEM_20130736_TableS2.xlsx-sig6nolsc_txt-Unnamed_95
Caption: Supplemental Material

Genes (31): S100P, ITGA2B, ARHGAP4, RRP15, TRAF1, TWSG1, ADAM8, FLNB, CARMIL3, CMTM8, CLEC4D, PTTG2, ATP6V0A2, CD63, NDUFAF6, GPR143, RAB3D, OSM, KPNA4, IL18, CARD19, MED12L, ARHGAP22, TBC1D8B, ATP6V1D, PRELID3A, ATAD3A, GSE1, ATP6V0E1, PTPRC, TMEM97
Column: supp_jem.20130736_JEM_20130736_TableS2.xlsx-sig6nolsc_txt-Unnamed_96
Caption: Supplemental Material

Genes (32): CLN3, ATXN1, CEP128, TMEM97, RAD21, ADAM8, PARP1, NUCKS1, SAT1, QPCT, GPR4, CLPP, ARHGAP8, FANCF, TRAF4, TIMM21, GSE1, FLNC, CDC16, NR4A2, ARHGDIG, INTS8, ENPP4, ATF3, ATP8B3, ATP6V0B, RAB31, RPGRIP1L, FCGR2A, NIP7, TMEM165, CAB39
Column: supp_jem.20130736_JEM_20130736_TableS2.xlsx-sig6nolsc_txt-Unnamed_97
Caption: Supplemental Material

Genes (36): TET2, RB1, CDC23, ARHGDIA, MAGED2, ATXN2L, TM7SF3, PCK2, ATP6V0C, CALM1, LIPA, ZDHHC13, PEG10, URI1, TRAF5, GSTA4, SBF1, SPTSSA, AURKAIP1, ITM2C, CNN3, LY96, LIF, CNOT6L, ARHGAP9, CASD1, ATF6, PLCG2, UPP1, ARHGEF39, NRP1, CEP41, ARHGEF10, CHAC1, GRM1, FOS
Column: supp_jem.20130736_JEM_20130736_TableS2.xlsx-sig6nolsc_txt-Unnamed_98
Caption: Supplemental Material

Genes (35): GADD45A, KMT5A, ARHGEF12, PDE9A, COL19A1, DUSP6, FAM174C, PEG10, ATP6V0E1, ATXN7L1, TDP2, CSGALNACT1, SCCPDH, BMP2, SYTL2, IL15, CDC42EP3, COQ4, BLNK, FAM89B, LPGAT1, RBL1, GNGT2, CALM2, IFNGR1, AVPR1A, SAPCD2, DENND1B, GRPEL1, NFKBIA, LRRC74A, ARHGEF18, ATG4A, KHNYN, THAP1
Column: supp_jem.20130736_JEM_20130736_TableS2.xlsx-sig6nolsc_txt-Unnamed_99
Caption: Supplemental Material

Genes (35): CD79B, LRP8, CPOX, KHNYN, OPRPN, ZMAT3, CAMK1, LPL, GALK1, ATP6V1C2, AVPR2, LCK, COL1A1, ARID2, CDK2, ATG9A, PIF1, SFN, ZHX1, GADD45B, PDGFRL, OAS2, DBF4, H2AZ2, CALD1, ARHGEF3, AXIN1, SLC16A6, GRPEL2, PLPP3, RBL2, UTP25, CD82, BMP2, CHMP2B
Column: supp_jem.20130736_JEM_20130736_TableS2.xlsx-sig6nolsc_txt-Unnamed_100
Caption: Supplemental Material

Genes (34): CLCA2, CANX, RBX1, YBX3, PELI3, ATN1, B3GAT3, EVI5, GADD45G, GRPR, ARHGEF5, DCBLD2, CDK2AP2, SLC22A4, CALM2, TMEM222, HMOX1, LRPAP1, RBBP7, DARS2, CCL20, COL4A1, COL5A1, CSRNP1, FBXO21, RECQL, FAM168A, KLRC3, WRN, ATP6V1G3, ARID5B, SH3BP5, TOP3B, FAM227B
Column: supp_jem.20130736_JEM_20130736_TableS2.xlsx-sig6nolsc_txt-Unnamed_101
Caption: Supplemental Material

Genes (34): CDKN2C, RIN2, CSRP3, CAP1, WT1, COA7, MSI2, ARL16, VIM, COL6A3, RAD51D, LYN, SFN, CLCF1, ATOX1, AZIN1, EVI5, SLC2A6, CCNB1, SAMSN1, TSLIG3A, IMP4, CAMKK2, GNA12, H2AC8, ARL3, PLAC8, CDIN1, ATP8B2, B3GNT3, XAF1, GJB3, ACOX1, GTF2E1
Column: supp_jem.20130736_JEM_20130736_TableS2.xlsx-sig6nolsc_txt-Unnamed_102
Caption: Supplemental Material

Genes (31): CAPG, MALL, GNG12, SLC36A1, ARL6, HEATR1, F12, ATP1A3, PLAC8, B3GALT6, CCR2, SKP1, ADRB2, GPRC5A, AUP1, CAPN7, RNF220, CORO1A, CDKN2D, SLC35D1, TMED3, TMEM97, VPS9D1, VEZT, GTF3A, CTPS1, S100A11, B4GALT4, CYP27B1, CLDN1, ARMCX1
Column: supp_jem.20130736_JEM_20130736_TableS2.xlsx-sig6nolsc_txt-Unnamed_103
Caption: Supplemental Material

Genes (33): CDR2, COTL1, RBM8A, CAPZA1, B3GAT3, CNN3, CLU, AXL, CAPS, PLAUR, ARL6IP4, HID1, GRB2, SMURF1, CYC1, GPD1L, MAN2C1, SKP2, TMEM97, CCR1, BST1, BACE2, MSI2, ITGAL, CDC42EP4, TYW3, HNF4A, POLR3G, HDGF, AGPAT5, ARMCX2, EREG, ATP1B1
Column: supp_jem.20130736_JEM_20130736_TableS2.xlsx-sig6nolsc_txt-Unnamed_104
Caption: Supplemental Material

Genes (30): NOLC1, CPEB4, CES1, SPON1, KIF4A, SP100, FLAD1, ADGRB2, ASAH2, MANF, ZNHIT6, PDZK1IP1, MIA3, CARF, ATP2A3, CCM2, CDS1, CD163, B3GNT6, HLA-DRB1, SMAD2, CNIH1, PRCP, MAP2K4, LGALS9, CSRNP1, TMEM97, TIMM21, ZNHIT1, HRAS
Column: supp_jem.20130736_JEM_20130736_TableS2.xlsx-sig6nolsc_txt-Unnamed_105
Caption: Supplemental Material

Genes (32): IER3, SMAD3, MIS12, EID1, TFDP1, HLA-DRB4, CCNA1, MAP7, ARNT, MEAF6, LDHB, SMURF1, ATP2B2, ACER2, CENPA, TNFSF13B, ENTREP3, PSMB8, CASC3, CCNG2, SPRY4, SQOR, IER5, BANF1, B3GNT8, IKBKB, B4GALT1, SLC35B1, APPL2, STMN1, CNN2, SLC5A12
Column: supp_jem.20130736_JEM_20130736_TableS2.xlsx-sig6nolsc_txt-Unnamed_106
Caption: Supplemental Material

Genes (32): HMGA1, AOAH, BAIAP2L2, ARNT2, MAPK9, CASP2, SMAD4, TIAM1, SUPV3L1, ARRB1, CASP1, TOB1, KDM4B, PRRC2A, SIGLEC5, RNF207, SREK1, CROT, ASB13, SRCAP, TRIM6, PTPRF, B3GNT5, CKAP2, IKBKG, ATP2B4, MRTO4, MIF, CD164, CORO1A, COBLL1, ZFHX3
Column: supp_jem.20130736_JEM_20130736_TableS2.xlsx-sig6nolsc_txt-Unnamed_107
Caption: Supplemental Material

Genes (31): BANP, EIF1AX, FCER1G, ATP6AP1, CD24, STYXL1, MED17, ASH1L, CIART, MSI2, RAB25, DHRS1, PCYOX1, CERK, PDE8A, BAZ1B, IL1A, ARPC4, HMGCS1, TBC1D9, PARP9, B4GALT1, CASP3, MAPKAPK2, TTPA, SMC1A, COL13A1, TTC3, GJB5, TTC39A, PELI3
Column: supp_jem.20130736_JEM_20130736_TableS2.xlsx-sig6nolsc_txt-Unnamed_108
Caption: Supplemental Material

Genes (35): TAPBP, SKA2, PHF2, IL18RAP, BAZ2A, CDCP1, SMC1B, MCL1, CRYBB3, CGA, CTSS, ADGRB3, CPSF4, IL1B, ACSL1, NTPCR, MMP11, BASP1, COL5A2, NSL1, EHD2, ARRDC2, VAMP1, NLRP3, ZFHX3, FSTL1, CD2AP, CASP8AP2, HNRNPA2B1, PTX3, ATP6V0A1, NAT10, RAB3D, TXNDC16, PLAUR
Column: supp_jem.20130736_JEM_20130736_TableS2.xlsx-sig6nolsc_txt-Unnamed_109
Caption: Supplemental Material

Genes (29): IL1R1, SYNM, TAPBPL, ATP6V0A4, ADRB2, BAK1, ASF1A, FOXN3, SMC3, WBP2NL, ATG4B, SIGLEC5, CBX3, AS3MT, MLLT11, CD2BP2, DYNLL1, PRRC2A, HFE, LST1, SELENOP, ARHGAP6, HSPA6, TEX35, CRYGS, CORO1C, S100A9, HNRNPAB, RAB7B
Column: supp_jem.20130736_JEM_20130736_TableS2.xlsx-sig6nolsc_txt-Unnamed_110
Caption: Supplemental Material

Genes (29): MUC5AC, ATP2A3, CCDC14, CRABP1, AUTS2, ATMIN, ACSS2, IL1R2, RAPH1, DRAM1, S100A10, NRK, RPP40, BCAS1, STAG1, HNRNPF, C1QBP, CCDC185, ABHD16A, AURKB, CD3D, DDX1, IL13RA2, ATP6V0C, MOGS, BANP, TBC1D2B, ZNF573, CSGALNACT1
Column: supp_jem.20130736_JEM_20130736_TableS2.xlsx-sig6nolsc_txt-Unnamed_111
Caption: Supplemental Material

Genes (33): BBC3, TBC1D8, BCAS3, CTDSP1, SLC6A15, RBM38, NPR2, ZMYND11, HSPA4, POU6F1, CRAT, DPY19L1, RABL6, PRRC2C, ATP6V0E1, APBB1IP, TMEM71, MYBL2, ASF1A, STAG2, DHODH, CD81, CCNA2, GNS, COX11, FAAP20, DDX21, ITPKB, ATP6V1D, DDRGK1, JUN, F13A1, CHKA
Column: supp_jem.20130736_JEM_20130736_TableS2.xlsx-sig6nolsc_txt-Unnamed_112
Caption: Supplemental Material

Paper: PMC3892968 (part 2 of 10)
